Paper: PMC1260016 (part 2 of 2)
Gene lists read by software from the paper's tables and supplementary files (Rummagene). Names were converted to human gene symbols, whatever the organism studied; row order is not kept.

Column: 1471-213X-5-22-S6.xls-Recovered_Sheet1-Unnamed_0
Caption: at ≥ 2 fold respectively, compared to huURNA (Supplementary Table-1Sa and 1Sb, see additional file-**6**)  Additional File 6Supplementary file -1Sa that represents excel file representation of ≥ 2 fold over expressed genes in BG02-ESC samples hybridized against HuURNA  Click here for file
Genes (2355): PANK2, SLC35A2, RAD51AP1, MAP3K4, TAF15, ACTA1, NAA35, BZW2, DSEL, RACGAP1, TIMM9, DDX50, EML1, GART, HDAC6, ZP2, FLAD1, TMEM33, TLK1, ACP1, TUSC3, COP1, IKBKG, NUP155, DLGAP5, ROBO1, TPX2, MPG, COL4A1, DDX10, NOL6, MRPL19, IER2, GLRX5, DUSP10, ANK3, MAN2A1, THAP9, PCBP2, CEP15, MRPS31, SCFD1, IGDCC3, EPHA1, OBI1, GPX1, CD44, AXIN2, FAM50B, MANF, LMOD1, CERS6, XPO4, RDH14, HINT1, PDIA3, CDK4, UBE2M, KATNBL1, SLC25A24, CILK1, ADAM19, ANP32D, BMP6, PHIP, CTH, CHRAC1, FXYD5, RRS1, ALG6, GOLM1, RPS9, RRP12, CDC123, RRP15, MAPK8, RAPGEF2, CNOT6, PEG10, APLNR, PCF11, HK2, AP2S1, SPPL3, CSRP2, NAP1L1, PBX2, PDE6C, GGPS1, STAU1, GMNN, PGM1, TP53, GABARAPL1, DBN1, ITGA5, AMMECR1, WDR3, COMMD4, MATR3, RRM1, GORASP2, RPSA, CENPH, YEATS2, MRPL46, RPS27, CNOT1, IGSF3, YAE1, FOXJ3, DNAAF2, CFAP298, MTHFD1, ADGRL2, SETD3, CST8, ZNF292, RELB, TM7SF3, PSMC2, TNIK, PITHD1, AP3M1, L3MBTL2, SLC6A15, CCT5, ATP5PD, FUBP1, NLGN1, NDUFS3, MCRS1, PSMD1, ARL5B, EPHB3, MPRIP, COA3, MED13L, WDR5, DNAJA3, AIMP1, GNG10, UBE2E1, RPL31, MRPS7, ATP5F1E, AMOTL2, ATP1B1, MAGEF1, HNRNPF, ETNK2, TCF7L1, CFL1, ELOVL5, RNF20, MPDZ, WSB2, TOMM40, RPL30, CERT1, CALR, TNPO1, RPL28, AP1AR, ATP5MC2, JAG1, HMGCR, MMP15, IFITM1, MRPS27, JTB, SLC35E3, PSMB10, RAB28, SC5D, ITGB1BP2, EZR, EIF4H, GNB1, NCOR1, CRLF1, HAS3, GMFB, EEF1G, FASTKD4, DGUOK, EPHB4, STK36, DIO3, COL5A2, TMEM181, FRAT2, TMEM165, MYO16, MTF2, RPL15, HILPDA, ACTR5, NET1, EIF2S1, UXS1, CCDC47, RAB18, PCBP1, SMYD5, HMGN2, MIMS2, NCK1, ENO1, FKBP1A, CCND2, ZNF263, ALS2, SNIP1, SDAD1, WNK3, TDP1, SAV1, MOG, RASA1, HSPBP1, CCNJ, CES2, RCL1, MRPL12, LSM14A, TPP2, HSP90AB1, SRF, CYP26A1, TMEM258, TFAM, MRPS10, GRIPAP1, MDK, UNC93A, LSM2, POLR3E, LSM7, CHRM3, MYL4, LPGAT1, TPI1, NUAK1, SMARCE1, ZMYM5, FOCAD, SURF1, UBE2A, RPS21, ALG8, NF2, HERC6, TAX1BP1, PES1, BACE2, FBXO3, PRELID1, HTATSF1, AKR1A1, CWC15, PIM1, SERTAD2, MOB1B, PFDN1, NOAZFP, DEFA1, MDC1, EIF4E2, CSRNP1, NT5C, RINT1, SMG5, PPAN, TEAD4, SRSF2, ANAPC10, NOL7, MRPL48, UPP1, TFRC, RPL18, GAPDH, VPS33A, M6PR, SRP14, HSPD1, NUDT1, PERP, SRSF6, SLC39A14, ATF4, MMS19, USP46, GOT2, RPS20, POLR2L, ANKRD49, GGH, MRPL15, STARD7, TRRAP, DIAPH2, RPL4, MIXL1, ALG13, TCP1, TTC1, PRDX1, HNRNPH2, CDH1, PITPNC1, HSPA14, COQ3, HMGB3, GRM5, TIMM17B, USP9Y, SPOUT1, SPCS1, SH3KBP1, MORF4L1, ARFGAP1, PSMA2, USP28, TMA7, RPLP1, LRRFIP1, RGS2, KNTC1, FOXM1, PALD1, TMBIM6, CHMP5, POLA1, SACS, ZNF695, MRPL24, EEF2, HNRNPA1, GLYR1, EIF5, SRRM2, RPRM, TMCC3, CRYGA, SOX21, TMEM11, PRDM10, SNRNP25, FEM1B, BRIX1, SUMO1, RPS15A, CDKAL1, CST4, TFDP1, ADSL, TAGLN2, TIMM13, IMPDH2, REG3A, RPRD1A, CHTF18, TNKS2, MAGOH, RPS16, ABCF1, QTMAN, ASB3, MED24, NUDT5, TRAF4, TNRC6A, RPP30, ABHD10, SAR1A, NOP10, HEMGN, EFNB2, GRB2, MRPS35, HIPK1, HOMER2, CNMD, BEX4, TRNAU1AP, TNMD, NDUFB9, CDX1, NUDC, SDHAF3, ATP6V0E1, MAP1LC3B, SPIB, GALNT1, TMSB10, CHML, HNRNPAB, PRPF19, C6orf62, TXNRD1, ZNF33A, ADD2, TXNL1, NUP133, ZNRD2, PIM2, PABPN1, CDA, PROM1, OLA1, MGAT2, SPTA1, TP53I3, LAG3, C14orf119, SALL2, INSIG2, ARID3A, GRK5, PISD, KDM3B, NDUFS1, EGR1, MDH2, XRN1, SNRNP200, H1-0, WDR1, FZD6, RPL12, RMI1, PARN, GLO1, HARS1, RPL18A, ALDH1A3, HYCC1, BTBD1, ZCCHC17, HCFC1, FKBP3, DUSP4, PTGR1, CLNS1A, TNFRSF21, RABGGTB, KHSRP, EIF1, STAM, PSMA4, ITGA6, C1GALT1C1, SLC29A1, NHLH1, P3H1, RPL10A, PRPSAP2, IMPA1, SLC25A5, CNOT8, NRM, PHB2, ZNF75D, RNF4, RAB9A, SLC4A1, SLC16A3, FGD1, ANGPT4, ZDHHC6, CCNC, CKAP2, SLAIN2, TNPO3, ZNF219, SLC1A5, FGF18, CUL4A, MAPK9, SLMAP, TARBP2, CLINT1, SOX2, TTPAL, ALG5, DKKL1, TIMM23, LDHB, ZNF134, NAB1, HAPLN1, COPS8, CSNK1D, TOX4, RBM22, SEC13, POMP, STX6, CLN6, GGA3, TCERG1, NOC3L, PSMD7, SLC14A2, MRE11, GAL, SMAD2, TAF5L, ECI2, RACK1, GTSE1, MRPS2, DCPS, YWHAZ, TPRKB, STIP1, GNAS, OR1D4, SFXN1, RBMS1, ZC3HC1, EPB41L2, UBAP2L, CDKN3, RNASEL, ZSCAN2, RNF114, MRPS12, SETX, VPS13C, EIF4G2, MRPL35, GSTO1, PTBP2, VDAC3, MAK16, MKNK2, ZDHHC9, TAF7, PHB1, PPCDC, COL18A1, PORCN, LAPTM4B, PARP8, SSR4, ZBTB2, HSD17B10, PGS1, VAMP8, KPNA1, POP7, IGF2R, ATL2, PRMT5, RHOA, SCARB1, TSBP1, TXLNG, CRABP1, PLEKHO1, ZNF217, PSMC6, TMPRSS6, TUBB, EZH2, SMYD4, ZNF419, PTK7, PUM3, EPRS1, MFHAS1, SKP1, VPS29, NSFL1C, CLDN7, ABRACL, CA2, RHD, CKAP5, ZNF277, UBE2V1, GIP, RPL23A, ADPRM, ELOC, RARS2, DDX31, RPS19, SRPRB, SNRPA1, TALDO1, TRPV2, RFC2, NCLN, DHX35, CHD1, RABEP1, SETD2, TMED9, SEMA6A, CNOT2, DHX40, COX7C, RPIA, REXO4, KLHL18, COX4I1, HNRNPA0, TRMT5, PFKP, CNOT7, COPB1, NAV2, KHDC4, HIF1A, PHF5A, IGFBP2, NUCKS1, POLR2D, BMP2, MTREX, GPATCH8, DSC2, RSAD1, LSM6, RPAP1, ORC1, EIF3G, ACIN1, FARSA, RHBDF1, OXSR1, RAD23B, MAP4K4, ACVR2B, STARD3NL, TACC3, ZC3H4, MED23, SNRPD2, TSFM, GRB7, SNRPN, WDR18, RPL8, BTBD10, PSPC1, MTHFS, H2AZ2, HAND1, SACK1D, KNSTRN, LARS1, HMGB2, CBX3, P4HA1, PWP1, TM9SF3, PAK1, NDUFB10, CDC23, USP13, RNF41, ASPM, SLC25A11, CUL1, ST14, PGD, ITSN1, BRF2, GAN, COL12A1, CYB5B, CALM2, UBXN4, TBCE, CPSF4, MCM10, SFTPA2, CEBPG, ZFP28, ATP5MG, NDUFA6, TLK2, PHKA1, PELI1, YIPF1, GRAMD1A, PLCG1, DNMT3A, ACAT2, LYAR, UBE2G2, TXN, CHORDC1, COX6A1, COLGALT1, MANEA, BRPF1, POP1, ITGB5, ITPA, TAF4, RCN2, NPM3, RPS3A, RAB17, CSE1L, UFL1, PHGDH, GLB1, SRSF1, ATRX, AKAP17A, NHP2, USP7, FNTA, BCCIP, SEC22B, COX7B, FANCG, SIX6, NME4, CASC3, NUSAP1, YY1, JPT2, SUGP1, C9orf78, LYRM4, PFDN6, COG3, YAP1, PCDHA10, SNRK, STXBP3, OCRL, DUSP5, GYPC, AFDN, ALDOA, FBXO22, GLOD4, EIF3L, RPL9, WDR41, WASHC4, COPB2, FLNC, RANGRF, PEX1, CIAO1, TGS1, CD2BP2, RSF1, CBR4, LSM4, NDUFS4, JADE1, C10orf88, MTRF1L, ALPP, CMAS, SEC24C, ELK1, ADM, HAUS6, TRMT1L, NOP14, DUSP14, TRUB2, TNFRSF12A, SLC25A15, HYPK, RBFA, HIKESHI, ATP5F1A, TRIM33, IK, USP39, TGM3, ATP5MJ, HOMER3, PDS5B, LUZP1, RRP9, DYNC1LI2, SRSF4, ADAM29, BATF3, TSC1, ETV5, COPS5, TOMM70, HSPA8, ARHGEF18, CAPZA2, ELOA, NKAP, SLC38A2, MTERF3, RPL35A, MCM5, COQ7, PRMT1, PLA2G10, ERBB2, FGF4, STK24, TRMT1, CRKL, BMP4, UNK, HOMER1, DDB1, GIPC2, IKBKE, ALDH18A1, WBP1L, CCDC90B, HDAC1, CDT1, FBL, FADS1, OSBPL9, DHX37, CCDC167, TIMM10, EIF3B, NDUFA1, E2F6, AP1M2, MRPL30, SEC61A1, PTDSS1, TIAL1, MRPL23, ANAPC13, EXT2, ECD, KCTD9, DCPH1, FUT4, SERF1B, PAXIP1, NCBP2, SCN11A, CSNK1A1, PRDX6, ATF5, PUS1, RPF1, BICD2, TRA2B, ZNF43, ZNF318, DPAGT1, SRP54, TRIB1, SEC11A, JARID2, AHCTF1, ZNF608, FUBP3, MAPKAPK5, CCR9, TUBB6, PRCC, PCDH1, HOXC4, PSMD12, OSBPL11, TCTN3, MAPK1IP1L, NARS1, NARF, PRPF4, GTF2F1, ELP4, GCLC, UTP6, COPG2, USP33, DHFR, CD200, MCM4, KRT19, DENND10, TWNK, TFB1M, TGOLN2, CARS1, ACTR6, TMEM14B, APEX2, ADAMTS1, GLDC, POLR2C, CTNNA1, UQCRH, AP3S1, TIMMDC1, PDSS2, FBXO5, SLC16A1, MBTPS1, POLR1G, AP2B1, CCN2, TM9SF2, PRTFDC1, GPC6, CERS2, FKBP5, NMI, GSPT2, RPL6, TOR3A, MKLN1, KIAA1549, PDCD2, PMEPA1, MCOLN3, PPM1A, PDCD11, IL23A, DPH5, CLK2, SPATS2L, CDC25B, DYNLL1, SNW1, TUT7, FBLIM1, CYP2C8, MPHOSPH9, ACADM, FGF2, YTHDF3, ITGAV, SENP7, NME1, TTC13, STRBP, DTYMK, ENTPD5, MYL1, STAMBP, SPTSSA, WAC, AGO2, HNRNPK, EXOSC7, DSN1, FOXRED1, RPL10, SEMA3A, LGALS1, ARPC1B, S100A11, STX10, HMBS, ELOVL6, PAK2, CLIC4, ABCD3, P4HB, NUP88, FKBP4, PTTG1, TRAFD1, TFPI, ISG15, CNTLN, EPHX3, SNRPD3, BUB1, WWC2, NFYA, POLDIP3, MED1, CUL5, SLC25A4, PLCXD1, VCPKMT, TRIM9, FADD, PKP3, RALGPS2, OSGEP, MN1, GGNBP2, ZNF22, PHF20L1, PRM1, CCND1, AIMP2, TOP1, PIGL, EIF5B, USO1, PJA1, UBE2N, ZNG1B, UNG, RPL36AL, PROSER1, SH2D2A, CCNL1, MCL1, DHX8, RPRD1B, USP22, APLP2, ENTREP1, EEF1B2, CBLC, PLEKHJ1, ZNF140, S100A13, CRK, CDH3, TENT4B, BUB3, IQGAP1, ELF2, HSPA5, HMGCS1, PLOD2, CPLX2, ITGB3BP, CDC42, PCNX1, KIAA1191, SYNRG, ATP5PF, POLR2F, CPOX, WDR33, ZNF117, SUDS3, ATAD3A, KIF22, NPM1, LIN28A, BCAP31, LEFTY1, HMGA1, GALE, UGGT1, PBRM1, MMD, CIT, CIAPIN1, SEC61G, ATXN10, MYDGF, RBM27, POLA2, MAP2K3, NEK7, PPP5C, EIF2B4, MCM3AP, CTNS, SRSF5, RGS10, NDUFB4, RND2, FOXD1, IFRD2, PDCD6IP, HEXB, ZNF71, ENOX2, ITM2C, SET, KPNA4, PELP1, TMPO, SDCCAG8, TRIP12, NAMPT, PSMC3IP, TWSG1, ABCF2, FBXL14, EEF1A1, RBM26, NEDD8, ATXN2L, LAMP2, RDH11, WNT3, RFK, HIC2, BMP7, F2RL1, FAM204A, MLX, SPECC1, STX8, PQBP1, CRABP2, PSMB5, KIF2C, RRP1B, CRMP1, PDHA1, MTHFD2, GDI2, CTTN, LMNB2, NUP205, H2BC5, FGFBP1, GDF3, TSR2, AP3B1, PCTP, ZBTB33, ANXA5, ZNF146, ZW10, MYC, SMARCA1, CS, NDUFS6, PARL, NIN, PSMA1, NTN1, NDUFB3, GCA, PPP2R3B, GCFC2, ANXA7, SMS, EID1, RAB38, AFG2B, TRIM2, SMARCA4, ZBTB44, NOLC1, ARID2, PIK3R2, PPAT, MRPL36, TSPAN17, SERPINB9, VPS54, KYAT3, CHD4, NSD2, EED, PSTPIP2, PDK1, B4GALT5, EAPP, ARID1A, CBX1, ING2, DDOST, HPS3, ICE2, TTC19, TMEM123, MRPL32, MARCKSL1, DNAJB11, SHROOM3, ZNF93, DPP3, CD79B, HELZ, NOP16, AURKA, RFWD3, VEZF1, SEC23IP, TLCD3A, SNX12, ZFAND5, DERA, SPRY2, TRH, MIER1, LMO3, PHC1, PSMC3, MINDY3, CDK8, LSM3, WSB1, KPNA3, SLCO3A1, B4GALT3, DLG5, TRMT112, CNOT11, SLC11A2, FDPS, KIF1B, GOLGA3, SESN1, RIC1, RHOF, CHD1L, GNL2, BLMH, UBC, RPS5, DZIP3, EIF3E, XRCC3, PVR, LASP1, ZDHHC3, DHX32, TFG, UBE2E3, CMC2, RBM6, FGF13, HACD2, MCCC1, RAD21, C11orf24, MOB1A, HSPA9, SCD, SOAT1, HSP90AA1, MCM2, RBBP4, PSMD2, ANLN, KIF14, TRAPPC4, DDX27, FST, RNF122, STC1, MPZL1, NCOA3, TBL1XR1, PHLDB2, NKRF, NHSL3, RSU1, MFAP3L, VIM, EMSY, SSU72, PUM1, PIR, MAP4K3, BIRC6, CHST11, SERPINB1, CSK, PFAS, RPS27A, MAPKAP1, VANGL2, DCTN2, CPS1, TMED3, ZNF207, ROR1, CCT8, VAT1, RIOK2, HNRNPL, THYN1, SERPINH1, ACTC1, PTPRK, PGM2, PRDM7, FAM216A, SLC17A9, GYG2, RPN1, IDH1, ZC3H7B, NDUFAB1, ARHGAP23, PSMD11, FRYL, FBP2, ALG9, DUT, G2E3, TUG1, RHEB, THOC7, POP5, PRDX3, MFAP2, TOP2B, YES1, ARHGAP21, SBDS, KCNJ6, RPS24, EOGT, DNMT1, SNF8, TCEAL4, MTFP1, PGM3, ACTB, AURKAIP1, IMMT, RPL36, EIF2B3, AGGF1, NIPSNAP1, YARS1, RUNX1T1, RPL13A, ATG4A, ZNF35, IGF2BP2, CHMP1B, SLC35B1, MAP10, CMTM6, ASXL1, KIF15, RPS11, ERH, WDR91, SLC2A10, NMRK2, CDC20, RSL24D1, RBBP7, AZI2, NMU, NUCLEOLIN, ALPK3, INTS2, PPHLN1, EML4, RBMY1A1, ABCG2, SERBP1, DNAJC7, KAT7, RAD18, GNA11, ATP5PO, PDAP1, GZF1, SMAP1, F11R, SNRNP35, BAZ1B, VAPB, RYK, WBP11, DEFA5, C1GALT1, AKAP1, CENPK, BIRC2, ANKRD1, TBCA, NCBP3, COX5A, ATG3, NES, ANKRD7, ZNF80, HSPB8, RAB4A, NCOA4, DPYSL2, WNT5B, PRDM4, SNX6, PIF1, HK1, FERMT1, PSMA7, DNAJC1, MRPL27, EIF3D, PIGU, RHOQ, MRPL42, GGCT, LIFR, POLG2, TNFAIP8, CRELD1, RPS18, CDC7, BBX, TARS2, MERTK, CTDNEP1, TEDC1, RAB35, SSR1, VAPA, RAB5A, TEAD1, PSMC5, FBXO42, GEMIN6, ST13, NIPBL, PLK4, SRSF10, PREP, VTA1, RPL37A, NT5C3A, RPL35, IER3, WTAP, SECISBP2, AKIRIN2, CDC25C, DDX47, KRT18, GOLGA7, SEC24A, CD63, SUV39H1, ZNF614, FAM135A, ERCC5, VBP1, ZNF26, EWSR1, STK26, FHIP2A, PSMB2, ATP5F1B, DNAJA1, DKK1, MRTO4, GPC4, MRPS30, MRPL17, KIF4A, SAP18, TPK1, RO60, POLR1E, YBX2, ABCE1, SLC16A2, DSP, TENM4, IFRD1, KATNA1, INTS13, ZNF212, POPDC3, RPL24, GALNT12, PRKAG3, TUFM, TFDP3, UHRF2, THADA, SIRT1, RGPD8, ANKFY1, FADS2, FARSB, PSMD3, PPIL1, SSB, RABEPK, TUBA1A, VASP, PAXBP1, ME2, MRPL50, GTF3C4, COPZ1, ARAF, NREP, THOC2, METTL1, BRD8, DIABLO, CA14, WDR26, SQLE, PDS5A, BRD9, GPAM, ZNF331, PKM, UTP3, RAB10, KRT8, SSBP1, CCPG1, CALU, HSPA4, PPP6C, MFAP1, SLC25A6, CCNH, SH2D4A, MIS18A, BOK, MRPL44, RPP40, GPR50, PSMB3, PSMA6, CLP1, SLK, HES1, HIC1, NANOG, HMGXB4, ELP1, PLCB4, EBAG9, ZBED4, ERP29, ATF7IP2, CD24, NUDT21, PPIB, OSTF1, CDC50A, MID1IP1, HNRNPH1, MAD2L2, FEN1, TCEAL9, LCK, GTF2H2, EIF3J, RBMX, TMEM14C, DNAJB6, TMEM126B, CNIH4, PTCH1, MINPP1, C7orf25, HTATIP2, DHX36, PFDN5, WRAP73, VDAC2, TYMS, RNF121, CDCA4, PIP5K1A, PPP2CA, TCF19, ZDHHC18, ZHX2, NVL, GLE1, NAA16, SLC38A1, RPS23, ACTR2, FN1, JUP, MT1X, LGR4, SCO1, KPNB1, OR2B6, MCM8, EPPK1, LAMTOR3, APP, PSMB6, OGFRL1, PDF, GPR143, PITX2, SRPK1, HELLS, NUP153, HDAC2, TRIM45, SLU7, LAGE3, DUSP6, CWF19L1, GFPT2, BTAF1, FUCA2, MORC4, KLHL7, RPS2, UBE3D, SLC7A5, GPBP1L1, MRM3, SMCO4, CCNB2, CCT2, MED13, PDCD10, PRKX, CRIPTO, STAG1, ZNF267, API5, RAB8B, BGLAP, ELP5, IMP4, CLTA, MYL7, ZNF398, ZSWIM6, ACTR10, SIPA1L2, CTPS2, LMAN2, AGO1, AGL, SLC16A5, ARHGAP11A, NPEPPS, TMED2, ATP5PB, GTPBP8, PCCB, EOMES, TGFBI, CPSF6, UBA52, MAPRE1, BLOC1S4, TMED10, DARS1, NKAPL, CENPE, TNNT1, DBNDD2, USP47, BCAR1, TAF9B, RBM28, UGP2, OAZ1, FZD10, UCHL1, CANX, LAMB1, PA2G4, PAPSS1, SOD1, LTN1, SRI, ABCC1, RBM39, DKC1, LYPLA1, UBE2D1, STON1, TRAPPC10, EXOSC3, OTX2, DENR, SNX24, ADIPOR2, GPD2, TNFRSF10B, UBR2, CHAF1B, KPNA2, CHRD, TCEA1, POC1A, PRPS1, TASOR2, PGAM1, LYZ, FGFR3, IL11, CDK6, TOMM7, RAP1B, PARK7, PSMB7, SLC52A2, APEX1, PANK3, SLC39A1, UTF1, POLB, GNL3, POU5F1, PSIP1, LCOR, MICB, GCC1, BNIP3, ANKRD17, SART3, G3BP1, SRP68, PSMD8, SDHB, EFNA4, PSMD14, CDC27, MYEF2, PITPNB, IDE, UBE2D3, RAP1GAP2, CNKSR1, SEPHS1, CDKN2A, EXOSC9, MFF, PARP11, SPAG1, CDK5RAP1, CDCA3, MYO19, IPO5, ATP23, CORO1C, DNMT3B, JUN, RBM15B, PABPC1, CUL2, CSNK2A1, MEIS3, ADRM1, FJX1, NSD1, NUDT9, RCC1, UBL4A, CDK2AP1, CKS1B, ATPAF1, EIF4A2, PDLIM1, PLK1, MGST1, KIF5C, HMGB1, EIF3C, FOXA2, LBR, MMP2, MDH1, COX20, NELFB, NUDT15, NCKAP1, FAM50A, RAC3, RNASEH2A, TUBA1B, CSGALNACT2, WDR46, MRPS24, NAGK, ARF3, TRAPPC3, PIGF, FBN2, NDUFS5, TES, F8, MRPL28, LGALS12, PRICKLE4, FAF2, MCM7, ISCA1, PICALM, RRM2, TFB2M, CCNA2, C2CD5, C5orf15, IFT74, ESPL1, CMPK1, SNX5, AURKB, FXN, NDUFA12, TOM1L1, CSAD, VDAC1, POLR1H, TRPA1, POLR3F, ATP5MC3, CRB1, KDM2B, ID3, DRAP1, NFAT5, RFC5, GNAI3, NLGN4X, POLR1D, LARP7, BAG5, IL6, ZNF317, SEC23A, APTX, PPM1G, ETV4, HNRNPU, MTM1, MIS18BP1, RTCB, OARD1, ACTG1, CDC73, SLC75A1, EIF4EBP1, SLC5A6, CASP10, CDC42SE1, OLFML3, LZTS1, EIF6, TP53TG3, KIF20B, NETO2, BLTP1, KDM3A, BAIAP2L1, BEND3, RAI14, RPA3, MPP1, CNN3, MFAP3, CNDP2, AIFM1, SF3B2, TP53I11, CTBP2, PRKAG1, PHLDA1, BHLHE40, TJP2, ABCA7, DAD1, PPP1R2C, SFT2D1, ZMYM2, USP25, ARIH1, PMF1, ID2, ENTPD7, LIG1, ADA, ZNF3, CCZ1B, FN3KRP, ILF3, TFCP2, DAZAP1, SDHD, BCAR3, LRP8, MED21, VCP, MSMO1, MRPL1, RHBDF2, TOMM20, B3GNT7, THRAP3, RPL38, RPL36A, ACTR3, PTPN12, GTF2H1, PBK, CYTL1, RTTN, EGLN3, GLA, FZD7, MACROH2A2, RNF14, LRP4, CEP128, PARP1, ZNF302, KITLG, SMURF2, BMPR1A, HMGN3, PTGES2, DVL2, MNAT1, UQCR10, GSR, SKP2, CAAP1, CWC27, WAPL, RPA1, TARDBP, ADAM23, HMG20A, GOPC, TRAP1, MED29, DDX21, OTUD4, ZNF257, RPLP0, PPP1CB, MGA, PDGFA, DUSP12, RAB5C, NEFH, FANCD2, NFU1, MTMR2, IVNS1ABP, PPP4C, DDX55, EIF4A1, RCBTB1, RCN1, AAMP, AMT, NACA2, PRDX4, RAB20, MED27, PSMB1, NDUFB11, MRPL39, PNRC2, MRPL37, EXOC2, EXOSC10, PSMC1, CCT3, ENY2, ANP32A, LMNB1, FAM162A, PIGS, TRIP4, CCNB1, NME2, SEC11C, SNAI2, TKT, CAP1, PCDH17, TFE3, PTPN11, FAR2, UACA, EXOSC5, PFN1, ZNF45, BMP10, XRN2, CYP24A1, MCMBP, UTP11, TRIAP1, PPP1R3B, POLR2B, SLC39A10, NAALAD2, NDUFB5, ELOVL1, MTOR, CASK, STX3, SDF2L1, SLBP, RTF1, MYL6, DMAC1, DCUN1D1, RPL14, YWHAB, CDC14B, UBE2K, ARCN1, IRAK1, MTCH2, GPN1, EXOSC2, DENND5A, PPP1CA, RPA2, LDHA, LSR, IGSF9, ALPL, WDR4, UBAP2, ELAVL1, ARL6IP1, RBBP6, DHCR24, ZDHHC17, ACTL6A, SIAH1, RBMX2, LRRN1, TNFRSF8, UBR7, NUBP1, NASP, CAND1, EPCAM, LAMTOR5, ATAD2, LMAN1, ESYT1, ZAP70, SAE1, KCTD5, ADPRS, GMPS, FBXO11, CD2AP, NKTR, TIGAR, TRIP13, ANAPC5, SMN1, NUP37, SCPEP1, SLC9A8, SNRPF, NUP107, PABPC4, MID1, SMC6, NIPA2, TMX1, GOLGA4, PKP1, GEMIN4, MED7, CER1, ABCA8, DHCR7, CTRC, COA4, SALL4, PXDN, FKBPL, RANBP10, PHF21A, GLUD2, MEX3C, SLC5A9, DCTPP1, RPL29, WDR11, KIF1C, UBE4B, RPL21, TNC, CPVL, EIF3M, MKKS, LAMC3, KLF7, POP4, UBA3, CCNE1, KCTD10, PABPC3, ZBTB3, PPP3CB, VCL, PGK1, TOMM22, PRODH, EIF3F, SLC30A5, WWP1, METAP1, RIF1, YBX1, TEX10, EEF1D, NR0B1, MAST2, SNRNP27, DDX28, EIF3K, B9D1, APPL2, POLR2A, ZDHHC13, WDR48, PODXL, PPRC1, SPCS3, RAB3IP, JMJD1C, COXFA4, ADD3, RPL7L1, PFDN2, CISD1, HDAC8, RCC2, MAN1B1, PSMD4, CARMIL1, AVEN, BRMS1, SCAF4, TTF2, CPAP, PXN, TIMM8B, ARMC8, LRRC7, ASNS, UBA5, MAP3K2, RAD51C, FSTL1, RPS10, SCAMP1, MKRN1, RRN3, ANKRD28, TATDN2, TIA1, TFPI2, STRAP, SENP6, SUPV3L1, SH3BP4, ARPC3, GTF3A, ADNP, MT1B, SUPT16H, PHACTR2, VMP1, ANAPC11, PLGRKT, HNRNPLL, NIF3L1, NECTIN2, ATP1B3, PIK3CA, OLFML2A, TRMO, RNF138, RRBP1, OIP5, CLTC, UBE2Q1, RNF167, PTBP1, DUS4L, NTHL1, MIF, FXR1, NUP43, ABCB10, COPS7B, MRPL18, RNMT, VAMP7, PCM1, HDAC7, ARF4, GINS2, NDUFA9, COL7A1, COPS3, SLC26A6, XBP1, PDE6A, PAK1IP1, LCMT1, FUS, ZCCHC8, EPS8L1, PCNP, IGSF1, XRCC5, POLR3D, SFRP2, UBQLN2, C5AR2, COPS4, RPL19, SNAP23, NXN, NUP93, BLOC1S6, SELENOS, PPP4R2, FNDC3B, ALDH7A1, TRAM1, PFDN4, E2F3, SKIC8, GJA1, NCAPG2, TRAM2, IBTK, H2AX, TRMT11, LRCH2, DSG2, AACS, GTF2H4, DDB2, KLF6, GOLIM4, RPL7, CDV3, PCYT1B, CTSV, MRPS23, ARPC2, OAZ2, ANKMY2, SNRPA, RPLP2, CLPP, GIGYF2, CCN1, DDX11, GTF2I, DPH1, GOLGA6A, SCYL2, TGFBR1, ARID4B, PRDX2, TRAPPC2, NDUFC2, BCOR, FKBP11, TK1, APBB2, DYNC2H1, ZFX, CD164, HNRNPC, PRRC2C, CHST6, JPT1, SLC6A17, CCT4, ESF1, PDHB, PLCB3, GTF2B, PXMP4, DNAJC8, IGDCC4, TRA2A, ID1, ITGAE, CTR9, SALL1, APAF1, PELO, TRPC3, CFAP97, RAB11A, RUFY3, SELENOK, CHMP2A, MAD2L1BP, GTF2E2, TUFT1, ICMT, MAPK12, SAP30BP, SLC3A2, NECAB1, EP300, ENSA, YRDC, BPIFB4, UHRF1, ROCK1, EIF3H, ANKRD10, KARS1, FABP5, QTRT2, SUMO3, PCDHB5, IDI1, NECTIN3, PSMD13, WDR82, LRRC59, FNBP1L, KEAP1, MLF2, CENPU, ING3, EIF2B2, NIPSNAP2, ORMDL2, EMG1, THUMPD1, HDGF, LEFTY2, STARD3, WDR12, CDK2, LEMD3, PSMA3, LRP6, NR2F6, ATP2B1, AFG3L2, ITGB1, RAB3GAP1, RAB1A, ARSL, SSRP1, STRN3
